Paper: PMC4786872 (part 1 of 3)
Gene lists read by software from the paper's tables and supplementary files (Rummagene). Names were converted to human gene symbols, whatever the organism studied; row order is not kept.

Column: ncomms10963-s4.xlsx-a3dn_2x_significant_changes-Gene_Symbol; ncomms10963-s3.xlsx-scaled_2_fold_changes_p_0_05-Unnamed_1
Caption: Supplementary Table 3Comparison with ubiquitomes
Genes (329): A2M, ABCC4, ABHD5, ACADVL, ACSL3, ACVR1B, AGPAT3, ALG11, ALG5, ANKRD10, ANKRD34C, ANKRD46, ANKS1B, ANTXR1, ANXA1, AP1G2, APLP2, APOB, APP, ARHGAP22, ARHGEF5, ARMCX5, ARV1, ASAP1, ATP2A2, ATP2A3, AUP1, BAG2, BBS7, BCAP29, BEX4, BID, BLOC1S5, BLZF1, BMPR1A, BNIP1, BRCA1, BRI3BP, C3, C4A, C8orf82, CA2, CALN1, CAMLG, CANX, CASP10, CCDC175, CD320, CD47, CD63, CD9, CDCA7L, CDIN1, CHCHD5, CLGN, CLK2, CNTN1, COL14A1, COLEC12, COMT, CPNE2, CRACD, CSNK1D, CSRP1, CTSF, CYBA, CYC1, CYP51A1, CYRIB, CYSTM1, DACH1, DCDC2, DDHD1, DERL2, DHCR7, DHRS1, DHRS7, DNAH1, DNAJB12, DNAJB4, DNAJC1, DNAJC25, DNAL1, DSTYK, DTNA, E2F6, E2F7, ECH1, EFNB2, ELL3, EMC1, EMC10, EMC3, EMC4, EMC6, EMILIN2, EPM2AIP1, ERG28, ERGIC1, FAM241A, FAT2, FBLIM1, FBN2, FBXL8, FDFT1, FDXR, FEZ1, FGFR1, FHIT, FN1, FNDC3A, FRYL, FSIP2, FTH1, FTL, GALNT1, GALNT14, GARNL3, GAS1, GCA, GFM2, GNE, GOLGA8H, GPT2, GRAMD1A, HBA1, HDHD3, HLA-A, HLA-C, HMGA2, HOMER3, HOXA10, HOXA11, HOXA5, HPCAL4, HSD17B12, HSPB1, HSPB8, HTATIP2, HYI, IDI1, IFI16, IFIT5, IFRD1, IFT122, IKBIP, INA, INTS6L, ISG15, ITGA4, ITM2B, ITM2C, ITPR3, ITPRID2, KSR1, LAMA3, LAPTM4B, LCLAT1, LCP1, LDLR, LEMD3, LGALS1, LIN54, LMBRD2, LMO7, LPCAT3, LRATD2, LRIG3, LRRFIP1, LTBP4, LTF, MAFB, MAGED4, MAN2A2, MAP1A, MAPK13, MAPK7, MAPRE2, MARCHF7, MARVELD2, MBNL3, MBOAT2, MCAM, MED25, MFAP3, MIA2, MKI67, MLLT11, MMADHC, MPDZ, MRPS14, MSMO1, MYLK, MYOM2, NAPRT, NDFIP2, NDRG1, NDUFAF7, NHSL1, NIBAN1, NUP210, OCIAD2, OCLN, ORMDL2, OS9, OSBPL8, OSCP1, OXCT1, PABIR2, PCDH11X, PCYOX1L, PDK1, PFKP, PGRMC1, PIAS2, PIK3CB, PIK3R6, PIR, PLIN2, PLPP3, PNPLA2, POMP, POR, PPP2CB, PPT2, PRKG1, PRXL2A, PTK2, PZP, QPRT, QRICH2, RAB38, RALGAPA2, RASSF1, RBP1, RCOR2, RDH11, REEP5, RFTN1, RHBG, RNF13, RNF138, RPL22L1, RPRD1A, RUFY3, SACM1L, SCARB1, SCARF2, SCD, SCG5, SCIN, SEC31A, SEC61B, SEL1L, SEMA4D, SENP5, SERPINB9, SGPL1, SH3BP5L, SIPA1, SLC12A2, SLC12A5, SLC16A2, SLC19A1, SLC20A1, SLC26A2, SLC27A2, SLC29A1, SLC2A1, SLC30A1, SLC33A1, SLC35G2, SLC38A2, SLC5A3, SLC6A15, SLC7A1, SLC7A2, SNTB1, SPINT2, SPTB, SRPRB, SSR4, STAT1, STON2, STX18, SUCLG2, SULT1A1, SUSD5, SYCP2, TBL2, TCEAL5, TECR, TIAM1, TIMM9, TM7SF3, TMEM106C, TMEM191C, TMEM65, TMEM97, TMOD1, TMPO, TMX1, TMX2, TRAPPC8, TRPS1, TSC22D3, TSHZ3, TSPAN3, TSPAN6, TSPAN7, TSTD2, TTC14, TTN, TTYH3, TYMP, UBAC2, UCHL3, UNC5B, UNCX, UQCR10, VEZT, VKORC1L1, VWA8, WLS, YBX3, ZDHHC6, ZGRF1, ZIC2, ZNF24

Column: ncomms10963-s4.xlsx-a3dn_decreased_proteins-Supplementary_Table_3_Comparison_with_ubiquitomes
Caption: Supplementary Table 3Comparison with ubiquitomes
Genes (199): A2M, ABCC4, ACSL3, ACVR1B, AGPAT3, ALG11, ALG5, ANKRD10, ANKRD46, ANTXR1, AP1G2, APLP2, APOB, APP, ARHGAP22, ARMCX5, ARV1, ATP2A2, ATP2A3, AUP1, BCAP29, BEX4, BID, BMPR1A, BNIP1, BRI3BP, C3, C4A, CA2, CAMLG, CANX, CD320, CD47, CD63, CD9, CDCA7L, CHCHD5, CLGN, CNTN1, COLEC12, COMT, CSRP1, CYBA, CYP51A1, CYSTM1, DCDC2, DERL2, DHCR7, DHRS7, DNAJB12, DNAJC1, DNAL1, EFNB2, EMC1, EMC10, EMC3, EMC4, EMC6, EMILIN2, EPM2AIP1, ERG28, ERGIC1, FAM241A, FBN2, FDFT1, FGFR1, FHIT, FN1, FNDC3A, FTH1, FTL, GALNT14, GAS1, GCA, GNE, GRAMD1A, HBA1, HLA-A, HLA-C, HMGA2, HOXA10, HOXA11, HOXA5, HSD17B12, HTATIP2, IDI1, IFIT5, IKBIP, INA, ITGA4, ITM2B, ITM2C, ITPR3, LAPTM4B, LCLAT1, LCP1, LDLR, LEMD3, LMBRD2, LPCAT3, LRIG3, LRRFIP1, LTBP4, LTF, MAFB, MAPK13, MARVELD2, MBNL3, MBOAT2, MFAP3, MIA2, MKI67, MSMO1, MYLK, MYOM2, NDFIP2, NIBAN1, NUP210, OCIAD2, OCLN, ORMDL2, OS9, OSBPL8, OXCT1, PCDH11X, PCYOX1L, PFKP, PGRMC1, PLPP3, POMP, POR, PRKG1, PRXL2A, PZP, RAB38, RBP1, RDH11, REEP5, RFTN1, RNF13, RPL22L1, SACM1L, SCARB1, SCARF2, SCD, SCIN, SEC61B, SEL1L, SERPINB9, SGPL1, SLC12A2, SLC16A2, SLC19A1, SLC20A1, SLC26A2, SLC27A2, SLC29A1, SLC2A1, SLC30A1, SLC33A1, SLC35G2, SLC38A2, SLC5A3, SLC6A15, SLC7A1, SLC7A2, SNTB1, SPINT2, SPTB, SRPRB, SSR4, STAT1, STX18, SUSD5, SYCP2, TBL2, TCEAL5, TECR, TIAM1, TIMM9, TM7SF3, TMEM106C, TMEM97, TMPO, TMX1, TMX2, TSPAN3, TSPAN6, TSPAN7, TTYH3, UBAC2, UNC5B, UNCX, VEZT, VKORC1L1, WLS, YBX3, ZDHHC6, ZIC2

Column: ncomms10963-s4.xlsx-a3dn_decreased_proteins-Unnamed_2
Caption: Supplementary Table 3Comparison with ubiquitomes
Genes (44): ACSL3, AP1G2, ATP2A2, ATP2A3, AUP1, CANX, CD320, CD47, CDCA7L, COMT, DERL2, DHCR7, FDFT1, FGFR1, HLA-A, HLA-C, ITGA4, ITM2B, ITM2C, LCP1, MKI67, MYLK, NUP210, OCIAD2, PFKP, POMP, RDH11, RNF13, SLC19A1, SLC20A1, SLC29A1, SLC38A2, SLC7A1, SPINT2, SRPRB, SSR4, STAT1, TBL2, TECR, TM7SF3, TMPO, TMX1, TTYH3, UBAC2

Column: ncomms10963-s4.xlsx-a3dn_decreased_proteins-Unnamed_3
Caption: Supplementary Table 3Comparison with ubiquitomes
Genes (106): ABCC4, ACSL3, AGPAT3, ALG5, ANKRD46, ANTXR1, AP1G2, APLP2, APOB, APP, ARMCX5, ATP2A2, ATP2A3, AUP1, BCAP29, BID, BMPR1A, BNIP1, CAMLG, CANX, CD320, CD47, CD63, CD9, CDCA7L, COMT, CSRP1, CYBA, CYP51A1, DERL2, DHCR7, DHRS7, DNAJB12, EFNB2, ERGIC1, FAM241A, FDFT1, FTL, GNE, GRAMD1A, HLA-A, HLA-C, HMGA2, HSD17B12, HTATIP2, IDI1, ITGA4, ITM2B, ITM2C, ITPR3, LCLAT1, LCP1, LEMD3, LPCAT3, MAPK13, MARVELD2, MFAP3, MKI67, NDFIP2, NIBAN1, NUP210, OCLN, ORMDL2, OS9, OSBPL8, PFKP, PGRMC1, PLPP3, POMP, RDH11, REEP5, RPL22L1, SCARB1, SCD, SERPINB9, SGPL1, SLC12A2, SLC19A1, SLC20A1, SLC27A2, SLC29A1, SLC2A1, SLC30A1, SLC33A1, SLC38A2, SLC5A3, SLC7A1, SLC7A2, SPINT2, SRPRB, SSR4, STAT1, STX18, TBL2, TIMM9, TM7SF3, TMPO, TMX1, TMX2, TSPAN3, TSPAN6, TTYH3, UBAC2, UNC5B, VEZT, ZDHHC6

Column: ncomms10963-s4.xlsx-a3dn_decreased_proteins-Unnamed_4
Caption: Supplementary Table 3Comparison with ubiquitomes
Genes (74): ACVR1B, AGPAT3, ALG5, ANKRD10, ANTXR1, APLP2, APP, ARV1, ATP2A2, BCAP29, BID, BMPR1A, CA2, CANX, CD47, CD9, CHCHD5, CLGN, COMT, CYBA, CYP51A1, DHCR7, DHRS7, DNAJB12, ERG28, FDFT1, FGFR1, FHIT, FTH1, FTL, GALNT14, GCA, HLA-A, HLA-C, HOXA5, HSD17B12, IDI1, IFIT5, ITM2B, ITM2C, LAPTM4B, LCP1, LRRFIP1, LTF, MAPK13, NDFIP2, OCIAD2, OCLN, ORMDL2, OS9, OXCT1, PFKP, PGRMC1, PLPP3, RAB38, RDH11, RNF13, SACM1L, SCARB1, SERPINB9, SLC20A1, SLC29A1, SLC33A1, SLC38A2, SPINT2, STAT1, STX18, TBL2, TIMM9, TM7SF3, TSPAN3, TSPAN6, TSPAN7, ZDHHC6

Column: ncomms10963-s4.xlsx-Udeshi_et_all_2012_GG-sites-Gene_Names
Caption: Supplementary Table 3Comparison with ubiquitomes
Genes (1675): AAAS, AAGAB, AAMP, AAR2, AARS1, AARSD1, AASDHPPT, AATF, ABCD3, ABCE1, ABCF2, ABCG1, ABHD17B, ABHD2, ABHD6, ABI1, ABI2, ACACA, ACAP1, ACBD3, ACLY, ACO1, ACOT7, ACOX3, ACP1, ACSL4, ACTB, ACTC1, ACTR2, ACTR3, ADA, ADAM10, ADAR, ADARB1, ADCY5, ADGRF4, ADH5, ADI1, ADRM1, ADSL, ADSS2, AFG2A, AFG2B, AGAP2, AHCTF1, AHCY, AIF1, AIMP1, AIP, AK2, AKR1B1, ALAS1, ALDH16A1, ALDH18A1, ALDH1A2, ALG3, ALMS1, ALYREF, AMBRA1, AMPD3, ANAPC1, ANAPC10, ANAPC2, ANAPC5, ANAPC7, ANKFY1, ANKHD1, ANKRD13A, ANKRD52, ANP32E, ANXA1, ANXA6, AP1G2, AP1M1, AP2S1, AP3S1, AP3S2, AP5Z1, APEH, APEX2, APOBEC3D, APOL2, APOL6, APPL1, APRT, ARCN1, ARHGAP15, ARHGAP45, ARHGAP9, ARHGDIA, ARHGDIB, ARHGEF1, ARHGEF2, ARHGEF3, ARHGEF39, ARHGEF6, ARHGEF7, ARID2, ARIH1, ARL2, ARL5B, ARL6IP1, ARL6IP5, ARL8B, ARMC6, ARPC3, ARPC4, ARPC5, ART4, ASCC3, ASF1B, ASPM, ASXL1, ASXL2, ATF1, ATG3, ATIC, ATL3, ATM, ATOSA, ATP13A1, ATP13A3, ATP1A1, ATP1A2, ATP1A3, ATP2A2, ATP2A3, ATP2B2, ATP2C1, ATP5F1B, ATP5MC3, ATP5MK, ATP6AP1, ATP6V1A, ATP6V1E1, ATP6V1F, ATR, ATXN3, AUP1, AURKB, AVEN, BABAM1, BABAM2, BAG2, BAG6, BAZ1A, BAZ1B, BBS2, BCAP31, BCL11B, BCORL1, BICRA, BIN3, BIRC2, BIRC6, BKGD, BLMH, BLOC1S1, BOLA2, BPNT1, BRAP, BRAT1, BRCC3, BRDT, BRI3, BRK1, BSCL2, BSG, BTBD1, BTBD9, BTF3L4, BUB1, BUB3, BUD23, BYSL, BZW1, C11orf58, C12orf57, C16orf54, C3orf38, C5orf15, CACYBP, CAD, CALCOCO2, CANX, CAPG, CAPN1, CAPN7, CAPRIN1, CAPZA1, CAPZB, CARM1, CASP2, CASP6, CAVIN4, CBFB, CBL, CBLB, CBX1, CBX3, CBX5, CCDC138, CCDC14, CCDC141, CCDC22, CCDC66, CCDC77, CCNYL1, CCR4, CCT3, CCT4, CCT5, CCT6A, CCT7, CCT8, CD1B, CD1E, CD226, CD247, CD28, CD3D, CD3E, CD3G, CD4, CD46, CD47, CD82, CD99, CDC20, CDC23, CDC25A, CDC42, CDC42BPA, CDC45, CDC50A, CDC73, CDCA7, CDCA7L, CDK11B, CDK2, CDK4, CDK5, CDK5RAP2, CDK5RAP3, CDK6, CDK9, CDKAL1, CDT1, CELF1, CELF2, CENPB, CENPH, CENPK, CEP152, CEP295, CEP350, CEP44, CEP55, CEP57, CEP70, CEP78, CEP95, CFAP36, CFAP97, CFL1, CHD4, CHD8, CHEK1, CHERP, CHI3L2, CHIC2, CHL1, CHMP1A, CHMP1B, CHMP2A, CHMP4B, CHST12, CHTF18, CHUK, CIAO1, CIP2A, CKLF, CKS1B, CKS2, CLIC1, CLIC4, CLINT1, CLIP3, CLTA, CLTCL1, CMIP, CMPK2, CMTR1, CNBP, CNN2, CNOT10, CNOT11, CNOT8, CNP, CNPPD1, CNTRL, CNTROB, COBLL1, COG1, COG8, COMMD6, COMT, COPA, COPB2, COPS2, COPS3, COPS5, COPS6, COPS7B, COPS8, COPZ1, CORO7, COX6B1, CPD, CPNE1, CPSF1, CPSF2, CPSF3, CPSF6, CPVL, CREB3L4, CRY2, CRYZ, CSK, CSNK1A1, CSNK2B, CSTF2, CSTF2T, CTBP2, CTNNBL1, CTPS1, CUEDC2, CUL1, CUL3, CUL5, CUTC, CXCR4, CYB5B, CYC1, CYCS, CYFIP1, CYFIP2, CYLD, CYRIB, CZIB, DAXX, DAZAP1, DAZAP2, DBN1, DCAF10, DCAF13, DCAF16, DCAF4, DCAF7, DCAKD, DCK, DCP1B, DCPS, DCTN1, DCTN3, DCTN5, DCTN6, DCUN1D1, DCUN1D5, DCXR, DDA1, DDB1, DDI2, DDIT4, DDX17, DDX18, DDX20, DDX24, DDX39A, DDX3X, DDX47, DDX5, DDX51, DDX6, DDX60, DEGS1, DERL2, DFFB, DHDDS, DHFR, DHPS, DHRS13, DHX15, DHX16, DHX29, DHX35, DHX38, DHX9, DIABLO, DIP2B, DIS3, DLC1, DMD, DMWD, DNAAF5, DNAH6, DNAH7, DNAJA2, DNAJB6, DNTT, DOCK2, DPAGT1, DPH6, DPP3, DPP9, DPYD, DRG1, DRG2, DSTN, DTL, DTX3L, DUS3L, DUSP1, DUSP11, DUSP2, DVL2, DYNC1H1, DYNC2I2, DYNLRB1, DYSF, EDC4, EEF1A1, EEF1G, EEF2, EEF2K, EHMT1, EID1, EIF1, EIF1AY, EIF2A, EIF2B4, EIF2S3, EIF3A, EIF3B, EIF3CL, EIF3D, EIF3E, EIF3H, EIF3I, EIF3K, EIF3M, EIF4A1, EIF4A2, EIF4E, EIF4ENIF1, EIF4G1, EIF4G2, EIF4H, EIF5A, EIPR1, ELAC2, ELAVL1, ELF2, ELMO1, ELOC, ELP1, EMG1, EML3, EMSY, ENDOG, ENO1, ENO2, EPHX2, EPS15, EPS15L1, ERCC2, ERCC6L, ERH, ESD, ESF1, ESYT1, ESYT2, ETNK1, ETS1, ETV4, EXOC2, EXOC4, EXOC5, EXOSC1, EXOSC2, EXOSC7, EXOSC9, EXT2, EZH2, EZR, F2R, FABP5, FADS1, FADS2, FAF1, FAF2, FAM111A, FAM162A, FAM193B, FAM50A, FANCB, FANCI, FARSB, FAS, FASTKD1, FAT1, FBH1, FBL, FBXL3, FBXO21, FBXO22, FBXO7, FCRL2, FDFT1, FDPS, FECH, FEN1, FERMT3, FES, FGFR1, FHIP2A, FHL3, FILIP1, FKBP1A, FKBP4, FKBP5, FLNB, FLOT1, FLVCR1, FNBP1, FPGS, FRG1, FRMD8, FTSJ3, FUBP1, FUBP3, FURIN, FXR1, FZD1, G3BP1, G3BP2, G6PD, GABARAPL1, GAK, GAMT, GANAB, GAR1, GART, GCK, GCN1, GDAP2, GDI1, GDI2, GEMIN4, GEMIN8, GFOD2, GFUS, GGA1, GGA3, GGPS1, GIGYF2, GIMAP1, GIMAP4, GIMAP5, GIMAP7, GINS1, GIPC1, GLDC, GLE1, GLIPR2, GLMN, GLO1, GLRX, GLUL, GLYR1, GMFB, GMFG, GMIP, GMPS, GNA15, GNAI2, GNAI3, GNAS, GNB1, GNB2, GNG2, GNG5, GNL3, GNL3L, GPAA1, GPANK1, GPATCH8, GPI, GPS1, GRK2, GRK6, GRSF1, GRWD1, GSK3A, GSPT1, GSS, GSTM3, GSTO1, GSTP1, GTF2A2, GTF2B, GTF2I, GTF3C3, GTF3C4, GTPBP4, GYS1, H1-10, H1-2, H1-3, H1-4, H1-5, H2AC18, H2AC20, H2AC21, H2AC6, H2AX, H2AZ1, H2BC12, H2BC13, H2BC14, H2BC5, H3-3A, HAT1, HAUS1, HAUS4, HAUS5, HAUS7, HAX1, HBS1L, HCFC1, HCST, HDAC1, HDAC10, HDAC2, HEATR1, HEATR5A, HECTD1, HELLS, HENMT1, HERC1, HERC4, HERC5, HGS, HIBCH, HIP1R, HJURP, HLA-A, HLA-B, HLA-C, HLTF, HM13, HMCES, HMGA1, HMGB1, HMGB2, HMGCR, HMGCS1, HNF1A, HNRNPA0, HNRNPA1, HNRNPA2B1, HNRNPA3, HNRNPAB, HNRNPC, HNRNPD, HNRNPDL, HNRNPF, HNRNPH1, HNRNPH2, HNRNPH3, HNRNPK, HNRNPL, HNRNPM, HNRNPU, HNRNPUL1, HPF1, HPS6, HSD17B11, HSP90AA1, HSP90AB1, HSPA5, HSPA8, HSPA9, HSPD1, HSPE1, HSPH1, HTR4, HTRA2, HTT, HUWE1, IARS1, IDH2, IER2, IFFO1, IFI16, IFITM1, IFNGR1, IFT122, IFT140, IGF2BP1, IGF2BP3, IK, IKBKE, IKBKG, IL2RG, IL32, ILF2, ILF3, ILRUN, IMP3, IMPDH2, INO80C, INPP5E, INSIG1, INSR, INTS11, INTS2, INTS4, INTS7, INTS9, IP6K2, IPO5, IQGAP1, IQGAP2, IQGAP3, IRAK1, IREB2, IRF2BP1, IRF7, IST1, ITCH, ITGA4, ITGB1, ITGB2, ITM2A, ITM2B, ITPRIPL1, JAK1, JAK3, JKAMP, JMJD4, JMJD6, JOSD1, JPT1, JRK, KBTBD2, KBTBD7, KBTBD8, KCMF1, KCNA3, KCNAB2, KCTD10, KCTD5, KDM1A, KDM3B, KDM4A, KDM4B, KDM5B, KDM6B, KHDRBS1, KHSRP, KIAA0586, KIF11, KIF20B, KIF5B, KIF7, KIRREL1, KLF13, KLHL11, KLHL23, KLHL26, KLHL6, KLHL7, KMT5A, KNL1, KPNA2, KRAS, KSR2, KTI12, LAIR1, LAMTOR1, LAP3, LARP4, LAS1L, LASP1, LAX1, LBR, LCK, LCP1, LDHA, LDHB, LDLRAD4, LEO1, LIG3, LIMD2, LNPEP, LPXN, LRCH3, LRIF1, LRRC41, LRRC57, LRRC58, LRRC59, LRRC70, LRWD1, LSM14B, LSM5, LSS, LTAP1, LUZP1, MACF1, MACROH2A1, MAD2L2, MAEA, MAFG, MAGED1, MAGED2, MAGEL2, MAP1S, MAP2K3, MAP2K7, MAP3K12, MAP3K2, MAP4K4, MAPK10, MAPK3, MAPKAPK3, MAPRE2, MARF1, MAT2B, MATR3, MBLAC2, MBNL1, MCL1, MCM2, MCM3AP, MCM4, MCM5, MCM6, MCM7, MCMBP, MDH2, MDM2, MEAF6, MED12, MED16, MED21, MED23, MED25, MED27, MED4, METAP2, METTL13, MFAP1, MFN1, MGMT, MICAL1, MID1IP1, MIDN, MIF, MIS18A, MIS18BP1, MKI67, MKRN1, MKRN2, MLLT11, MLST8, MMGT1, MND1, MOB1A, MORC3, MORF4L1, MPDU1, MPP1, MPST, MRFAP1, MRPL20, MRPS7, MSH6, MSMO1, MSN, MSTO1, MTA2, MTCH2, MTFR2, MTHFD1, MTHFS, MTMR6, MTMR9, MTO1, MTOR, MTPN, MTR, MTX1, MVD, MYB, MYBBP1A, MYD88, MYG1, MYH9, MYL6, MYO1B, MYO1G, MYO7A, MYO7B, MYT1, N4BP2, NAA38, NACA, NADK, NADSYN1, NAE1, NAP1L1, NAP1L4, NAPRT, NASP, NBN, NCAPD3, NCAPG2, NCBP2, NCKAP1L, NCKAP5L, NCKIPSD, NCLN, NCOA4, NDC80, NDUFA1, NDUFA12, NDUFA13, NDUFA7, NDUFA8, NDUFB10, NDUFB6, NEB, NEDD8, NEIL3, NEK7, NET1, NFXL1, NFYC, NGLY1, NIPSNAP1, NLRC3, NLRC5, NMI, NOC4L, NOL7, NOMO2, NONO, NOP56, NOP9, NOSIP, NPAS2, NPM1, NRDE2, NRROS, NSFL1C, NSUN2, NSUN5, NTPCR, NUCLEOLIN, NUDC, NUDCD2, NUDT16L1, NUDT21, NUDT22, NUDT5, NUF2, NUP107, NUP133, NUP153, NUP188, NUP205, NUP37, NUP43, NUP50, NUP62, NUTF2, NXF1, NYNRIN, OARD1, OAS3, OCIAD2, ODF2, OGFR, OGT, OR6T1, ORC6, OSTF1, OTUB1, OTUD5, OTUD7B, P2RY8, PA2G4, PABPC1, PABPC4, PABPN1, PACRG, PAFAH1B1, PAFAH1B3, PAICS, PAK2, PAN3, PAPSS1, PARP10, PARP12, PARP14, PARP16, PARP4, PARPBP, PBK, PBRM1, PCBP1, PCLAF, PCM1, PCMT1, PCNA, PCNX3, PCYT1A, PDCD2L, PDCD5, PDCD6IP, PDE3B, PDIK1L, PELI2, PELO, PES1, PEX1, PEX19, PFDN1, PFDN6, PFKFB3, PFKL, PFKP, PFN1, PFN2, PGAM5, PGD, PGK1, PHF20L1, PHF5A, PI4K2A, PI4K2B, PIAS1, PIAS2, PIAS4, PIGH, PIGU, PIK3C2A, PIK3C2B, PIK3R4, PIN1, PIP4P1, PIP4P2, PIP5K1A, PITPNB, PKM, PLAA, PLCXD1, PLEC, PLEKHA2, PLEKHB2, PLEKHG4, PLK1, PLRG1, PM20D2, PMF1, PML, POGLUT2, POLA1, POLA2, POLD1, POLD2, POLE2, POLH, POLI, POLK, POLR1A, POLR1B, POLR1C, POLR2A, POLR2B, POLR2E, POLR2F, POLR3A, POMP, POMT1, POP7, PPAN, PPDPF, PPIA, PPP1CA, PPP1CB, PPP1CC, PPP1R18, PPP1R7, PPP2CA, PPP2CB, PPP2R1A, PPP2R1B, PPP2R2A, PPP2R5D, PPP4R2, PPP6R1, PRAME, PRDX1, PRDX6, PRIM1, PRKCA, PRKCH, PRKCQ, PRKCZ, PRKDC, PRKRA, PRMT2IP, PRPF8, PRPS2, PRR12, PRR14L, PSMA2, PSMA3, PSMA4, PSMA5, PSMA6, PSMA7, PSMB10, PSMB2, PSMB3, PSMB4, PSMB5, PSMB6, PSMB7, PSMB8, PSMB9, PSMC1, PSMC3, PSMC4, PSMC5, PSMC6, PSMD1, PSMD13, PSMD14, PSMD2, PSMD4, PSMD8, PSMD9, PSME1, PSME3, PTBP3, PTER, PTMA, PTOV1, PTPN22, PTPN7, PTTG1IP, PXYLP1, PYGB, QNG1, QPRT, QTRT2, RAB11FIP5, RAB14, RAB35, RAB39B, RAB5C, RABEP2, RABGEF1, RABGGTB, RACK1, RAD18, RAD21, RAD23A, RAD23B, RAD54L2, RAE1, RALY, RANBP1, RANBP6, RANBP9, RANGRF, RAP1GDS1, RASA3, RB1, RBBP4, RBCK1, RBM14, RBM23, RBM4, RBMS1, RBMX, RBX1, RCCD1, RDH11, RESF1, RFC2, RFC3, RFC4, RFC5, RFWD3, RGS9, RHOA, RHOG, RHOH, RHOT1, RHOT2, RIMOC1, RIOK2, RIOK3, RLIM, RNASE11, RNASEH2A, RNF114, RNF115, RNF122, RNF123, RNF13, RNF130, RNF167, RNF168, RNF185, RNF213, RNF216, RNF220, RNF24, RNF31, RNF38, RNF4, RPA1, RPA2, RPA3, RPF1, RPL10, RPL11, RPL12, RPL13, RPL13A, RPL14, RPL15, RPL17, RPL18, RPL18A, RPL19, RPL21, RPL22, RPL23, RPL24, RPL28, RPL30, RPL34, RPL35, RPL36, RPL38, RPL5, RPL6, RPL7, RPL7A, RPL8, RPLP0, RPLP2, RPN1, RPRD2, RPS10, RPS11, RPS12, RPS13, RPS16, RPS17, RPS18, RPS19, RPS2, RPS20, RPS21, RPS23, RPS24, RPS25, RPS26, RPS27A, RPS3A, RPS4X, RPS5, RPS6KA1, RPS7, RPS8, RPS9, RPSA, RRM1, RRM2, RTCB, RTEL1, RTN3, RTRAF, RUFY2, RUMY4, RUNX1, RUVBL2, SAAL1, SACK1C, SAMM50, SCAF1, SCAF4, SCAMP1, SCAMP3, SCCPDH, SCD, SCP2, SEC22B, SEC62, SEH1L, SELENOS, SELL, SENP3, SEPTIN7, SERBP1, SET, SETX, SF3B1, SF3B2, SF3B6, SFXN2, SGSM3, SGTA, SH2D1A, SH3GLB1, SHMT1, SHMT2, SHPK, SINHCAF, SIRT6, SIT1, SIVA1, SIX6, SKP1, SKP2, SLA, SLA2, SLC15A4, SLC1A5, SLC20A1, SLC25A11, SLC25A5, SLC30A5, SLC38A12, SLC38A2, SLC3A2, SLC44A1, SLC7A1, SLCO4A1, SLFN11, SLFN5, SLU7, SMAD2, SMAD4, SMAD5, SMAGP, SMAP1, SMARCA4, SMARCB1, SMARCC1, SMARCD1, SMARCD2, SMARCE1, SMC1A, SMC2, SMG7, SMU1, SNAPC3, SND1, SNF8, SNRNP200, SNRNP70, SNRPB, SNRPB2, SNRPC, SNRPD3, SNRPE, SNRPG, SNUPN, SNX3, SNX4, SNX5, SNX6, SOAT1, SON, SORD, SP140L, SPACA9, SPC24, SPC25, SPCS1, SPCS3, SPECC1L, SPG11, SPG21, SPINK13, SPINT2, SPRED2, SPRTN, SPTB, SPTBN1, SPTLC1, SRP14, SRP54, SRP72, SRP9, SRRT, SRSF3, SRSF6, SRSF7, SRSF9, SS18L2, SSB, SSNA1, SSR2, SSR4, SSRP1, ST13, STAM, STARD4, STAT1, STAT3, STAT6, STAU2, STIP1, STK17B, STK24, STMN1, STOX1, STX5, STXBP2, SUMO1, SUMO2, SUMO3, SUMO4, SUPT4H1, SUV39H1, SYNGR1, TADA1, TADA2B, TAF5L, TAF9, TAF9B, TANK, TAPBP, TARDBP, TARS1, TBC1D10A, TBC1D15, TBC1D2B, TBC1D31, TBCA, TBK1, TBL2, TCAF1, TCEA1, TCEAL4, TCEAL9, TCP1, TDG, TECR, TEDC1, TESPA1, TFRC, THAP11, THEMIS, THOC2, THOC3, THOC7, THUMPD1, THUMPD3, TIFA, TIMCC, TIMM10, TIMM23B, TIMM8B, TIPIN, TIPRL, TKFC, TKT, TLE5, TM7SF3, TMBIM6, TMEM100, TMEM106B, TMEM109, TMEM131L, TMEM161A, TMEM209, TMEM230, TMEM248, TMEM9B, TMSB4X, TMUB1, TNFAIP1, TNFAIP3, TOE1, TOLLIP, TOM1L2, TOP1, TOP2A, TOP2B, TOPORS, TP53BP2, TP53RK, TPI1, TPM3, TPM4, TRAF2, TRAFD1, TRAPPC12, TRAPPC13, TRAPPC3, TRAPPC4, TRAPPC5, TRIM11, TRIM21, TRIM26, TRIM38, TRIM4, TRIM41, TRIM5, TRIM56, TRIM6-TRIM34, TRIM65, TRIP12, TRMT1, TRMT6, TRNAU1AP, TRPC4AP, TSC2, TSNAX, TTC1, TTC9C, TTF2, TTI2, TTN, TUBA1B, TUBA1C, TUBB4B, TUFM, TXNDC17, TXNL1, TYW1, U2AF1, UBA1, UBA3, UBA7, UBAC2, UBE2C, UBE2D3, UBE2G1, UBE2G2, UBE2K, UBE2M, UBE2S, UBE2T, UBE2V1, UBE2V2, UBE4B, UBL5, UBQLN1, UBR1, UBR2, UBR5, UBR7, UBTF, UBXN1, UBXN6, UCK2, UFD1, UHMK1, UHRF1, UIMC1, UNG, UQCRC1, UQCRC2, URB1, URB2, USP11, USP13, USP3, USP5, USP7, UTP15, VAMP1, VANGL1, VAT1, VAV1, VCP, VDAC2, VDAC3, VIM, VPS16, VPS45, VRK1, WDHD1, WDR1, WDR18, WDR3, WDR33, WDR36, WDR59, WDR6, WDR76, WDR77, WDR83, WIPI2, WIZ, WRN, WRNIP1, WWOX, XIAP, XPC, XPNPEP1, XPO1, XRCC1, XRCC6, XRN2, YARS1, YBX1, YDJC, YIPF3, YOD1, YTHDF2, YWHAB, YWHAE, YWHAG, YWHAH, YWHAQ, YWHAZ, YY1, ZBTB11, ZC3H12A, ZC3H14, ZC3H7A, ZC3HC1, ZDHHC13, ZDHHC17, ZFAND2B, ZFAND6, ZFHX4, ZFP1, ZKSCAN1, ZMYM2, ZMYM3, ZMYND10, ZNF100, ZNF121, ZNF143, ZNF146, ZNF277, ZNF280C, ZNF3, ZNF324B, ZNF451, ZNF460, ZNF543, ZNF574, ZNF598, ZNF615, ZNF680, ZNRD2, ZPR1, ZSWIM9, ZUP1, ZWINT

Column: ncomms10963-s4.xlsx-Udeshi_et_all_2012_GG-sites-Unnamed_2
Caption: Supplementary Table 3Comparison with ubiquitomes
Genes (1359): AAAS, AASDHPPT, ABCA12, ABCD3, ABCG1, ABHD17B, ABHD2, ABHD6, ABI1, ACACA, ACAP1, ACBD3, ACO1, ACOT7, ACOX2, ACP1, ACSL3, ACSL4, ACTC1, ADAR, ADCY7, ADGRF4, ADH5, ADI1, ADSS2, AFG2A, AFG2B, AGAP2, AHCTF1, AHCY, AIP, AK2, ALAS1, ALDH18A1, ALDH1A2, ALDOA, ALDOC, ALYREF, ANAPC1, ANAPC10, ANAPC5, ANAPC7, ANKFY1, ANKRD13A, ANKRD52, ANP32E, ANXA1, ANXA6, AP1M1, AP2S1, AP3S1, AP3S2, APC2, APEH, APEX2, APOBEC3D, APPL1, ARHGAP9, ARHGDIA, ARHGDIB, ARHGEF1, ARHGEF3, ARHGEF39, ARHGEF6, ARHGEF7, ARIH1, ARL5B, ARL6IP1, ARL6IP4, ARL6IP5, ARL8B, ARPC2, ARPC3, ARPC5, ASCC3, ASPM, ASXL1, ASXL2, ATG3, ATL3, ATM, ATP13A1, ATP13A3, ATP1A1, ATP2A2, ATP2A3, ATP2B4, ATP2C1, ATP5F1A, ATP5F1B, ATP6AP1, ATP6V0D1, ATP6V1A, ATP6V1E1, ATP6V1F, ATXN3, AUP1, BABAM1, BABAM2, BAZ1A, BCL11B, BCOR, BICRA, BIN3, BIRC2, BLOC1S1, BOLA2, BPNT1, BRAP, BRAT1, BRCC3, BRDT, BRF1, BRK1, BSCL2, BTF3, BTF3L4, BUB1, BUB3, BZW1, C12orf57, C3orf38, C5orf15, CACYBP, CAD, CALCOCO2, CALM1, CAMK2B, CAPN1, CAPN7, CAPRIN1, CAPZA2, CASP2, CBFB, CBL, CBLB, CBX1, CBX5, CCAR2, CCDC138, CCDC14, CCDC22, CCDC32, CCDC66, CCDC77, CCNYL1, CCP110, CCT2, CCT3, CCT5, CCT6A, CCT7, CCT8, CCZ1B, CD1B, CD1E, CD226, CD247, CD320, CD3D, CD3E, CD3G, CD47, CD82, CD99, CDC23, CDC25A, CDC42, CDC45, CDC50A, CDC73, CDCA7, CDK5RAP3, CDK9, CDKAL1, CELF1, CELF2, CENPK, CEP131, CEP250, CEP295, CEP350, CEP55, CEP70, CEP78, CFAP97, CFL1, CHCHD2, CHD4, CHD8, CHEK1, CHI3L2, CHIC2, CHMP1A, CHMP1B, CHMP2A, CHMP4B, CHTF18, CHUK, CIAO1, CIB1, CIP2A, CKLF, CKS1B, CLIC1, CLINT1, CLIP3, CLTA, CLTC, CLTCL1, CMPK1, CMPK2, CMTR1, CNBP, CNN2, CNOT10, CNOT11, CNOT6, CNOT8, CNP, CNTROB, COMT, COPA, COPS5, COPS6, COPS7B, COPS8, COPZ1, CORO1A, COX6B1, CPSF1, CPSF2, CPSF3, CPSF6, CREB3L4, CRIP1, CRTAP, CRYBG1, CRYZ, CSDE1, CSN2, CSN3, CSNK1A1, CSPG4, CSTF2, CTBP2, CTNNBL1, CUEDC2, CUL1, CUL5, CUTC, CXCR4, CYCS, CYLD, CYRIB, DAXX, DAZAP1, DBN1, DCAF10, DCAF13, DCAF16, DCAF4, DCAF7, DCHS1, DCPS, DCTN1, DCTN3, DCUN1D1, DDA1, DDAH2, DDB1, DDI2, DDIT4, DDX11, DDX17, DDX19B, DDX20, DDX24, DDX39B, DDX3X, DDX5, DDX6, DEGS1, DES, DGKA, DGUOK, DHCR7, DHDDS, DHFR, DHX15, DHX16, DHX29, DHX35, DHX38, DHX9, DIABLO, DIAPH1, DIS3, DMD, DNAAF5, DNAJA1, DNAJA2, DNAJB1, DNMT1, DNTT, DPAGT1, DPP9, DPYD, DRG1, DRG2, DTX3L, DUS3L, DUSP1, DUSP11, DYNC1H1, DYNLL1, DYSF, EDC4, EEF1A1, EEF1G, EEF2, EHMT1, EID1, EIF1, EIF1AX, EIF1AY, EIF2A, EIF2S3, EIF3A, EIF3B, EIF3C, EIF3D, EIF3E, EIF3F, EIF3I, EIF3K, EIF3L, EIF3M, EIF4A2, EIF4E, EIF4ENIF1, EIF4G2, EIF5A, EIPR1, ELAC2, ELAVL1, ELF2, ELP1, EMG1, EML3, ENO1, EPS15, EPS15L1, ERCC2, ERCC6L, ERI1, ESF1, ESPL1, ESYT1, ESYT2, ETNK1, ETV4, EXOC2, EXOC5, EXOSC1, EXOSC5, EXOSC9, EZH2, EZR, F2R, FADS1, FADS2, FAF1, FAF2, FAM50A, FANCA, FANCB, FANCD2, FANCI, FARSA, FARSB, FASN, FBXL12, FBXL3, FBXO21, FBXO22, FBXO45, FBXO7, FCRLB, FEN1, FERMT3, FGFR1, FHIP1B, FHIP2A, FHL3, FIP1L1, FKBP1A, FKBP4, FKBP5, FLNB, FLVCR1, FNBP1, FPGS, FRMD8, FUBP1, FUBP3, FURIN, FXR1, G3BP1, G6PD, GABARAPL1, GABRB2, GANAB, GAPDH, GAR1, GART, GDAP2, GDI1, GEMIN4, GEMIN8, GFPT1, GFUS, GGPS1, GIMAP1, GIMAP4, GIMAP5, GIMAP7, GIPC1, GLDC, GLE1, GLIPR2, GLMN, GLRX, GLUL, GLYR1, GMIP, GNA15, GNAI2, GNAS, GNB1, GNL3, GNL3L, GPAA1, GPANK1, GPATCH8, GRK6, GRSF1, GRWD1, GSK3B, GSPT2, GSS, GSTM3, GTF2A2, GTF2B, GTF2I, GTF3C3, GTPBP4, GYS1, H1-2, H1-3, H1-4, H1-5, H2AC18, H2AC20, H2AC6, H2AX, H2AZ1, H2BC13, H2BC14, H2BC17, H2BC5, H3-3B, HADH, HAUS1, HAUS4, HAUS5, HAUS6, HAUS7, HAX1, HBS1L, HCFC1, HCST, HDAC1, HDAC10, HDAC2, HDLBP, HEATR1, HEATR5A, HELLS, HERC1, HERC5, HIBCH, HIF1A, HIP1R, HLA-B, HLA-C, HLTF, HM13, HMCES, HMGA1, HMGB1, HMGB2, HMGCR, HMGCS1, HNRNPA0, HNRNPA1, HNRNPA2B1, HNRNPA3, HNRNPAB, HNRNPC, HNRNPD, HNRNPDL, HNRNPF, HNRNPH1, HNRNPH2, HNRNPH3, HNRNPK, HNRNPL, HNRNPM, HNRNPU, HNRNPUL1, HSD17B11, HSP90AA1, HSP90AB1, HSPA14, HSPA1A, HSPA4, HSPA5, HSPA6, HSPA8, HSPA9, HSPBP1, HSPD1, HTRA2, HTT, HUWE1, IER2, IFFO1, IFI16, IFITM1, IFT122, IGF2BP1, IKBKE, IKBKG, IKZF1, IKZF2, IL2RG, IL32, ILF2, ILF3, ILRUN, IMP3, IMPDH2, INO80C, INSR, INTS11, INTS2, INTS4, INTS7, INTS9, IP6K2, IPO4, IPO5, IQGAP2, IRAK1, IREB2, IRF7, ITCH, ITGA4, ITGB1, ITGB2, ITK, ITM2B, ITPA, ITPRIPL1, JAK1, JAK3, JKAMP, JMJD4, JPT1, JRK, KAT6B, KBTBD11, KCMF1, KCNA3, KCNAB2, KCTD10, KDM1A, KDM4A, KDM5A, KDM5B, KDM6B, KEAP1, KHSRP, KIF11, KIF20B, KIF22, KIF5B, KIRREL1, KLF13, KLHL21, KLHL7, KLHL8, KPNA2, KRAS, KTI12, LAIR1, LAP3, LAPTM4A, LAPTM5, LARP4, LARS1, LASP1, LAX1, LBR, LCK, LCMT2, LCP1, LDHA, LDLRAD4, LEO1, LIG3, LMNB1, LMNB2, LRCH3, LRRC41, LRRC59, LSM14B, LSM5, LSS, LTA4H, LTAP1, MACF1, MACROH2A1, MAD2L1, MAFK, MAGED1, MAGED2, MAGEL2, MAGOHB, MAP1S, MAP2K3, MAP2K7, MAP3K12, MAP4K2, MAP7D1, MAPK10, MAPK3, MAPKAPK3, MARCHF5, MARF1, MAT2A, MCL1, MCM2, MCM3, MCM4, MCM5, MCMBP, MEAF6, MED12, MED16, MED21, MED25, MED27, MED4, MELK, METAP2, METTL13, MFN1, MICAL1, MIF, MIS18A, MKI67, MKRN1, MKRN2, MLLT11, MLST8, MMGT1, MND1, MOV10, MPP1, MPST, MRFAP1, MSH6, MSMO1, MSTO1, MTA2, MTA3, MTCH2, MTFR2, MTHFD1, MTMR6, MTMR8, MTO1, MTOR, MTR, MTX1, MUC13, MVD, MYC, MYD88, MYEF2, MYL12B, MYL6, MYLK, MYO7A, MYO7B, MYSM1, N4BP1, NAA15, NAA38, NAA50, NACA, NAE1, NAP1L4, NASP, NBEAL2, NCAPG, NCAPG2, NCAPH, NCAPH2, NCBP2, NCKAP1L, NCKAP5L, NCKIPSD, NCLN, NCOA4, NDC80, NDUFA12, NDUFA13, NDUFC2, NEB, NET1, NEURL4, NFXL1, NGLY1, NLE1, NLRC3, NLRC5, NME1-NME2, NOB1, NOL7, NOMO3, NONO, NOP56, NOSIP, NPHP4, NPLOC4, NPM1, NRF1, NSFL1C, NSUN2, NSUN5, NUDT16L1, NUF2, NUP107, NUP133, NUP153, NUP155, NUP188, NUP210, NUP50, NUP58, NUP85, NUP93, NUP98, NUTF2, NYNRIN, OARD1, OAS3, OCIAD2, OGFR, OGT, OPRK1, ORC6, OSTM1, OTUB1, OTUD5, OTUD7B, PA2G4, PABPC1, PABPN1, PACRG, PAFAH1B3, PAICS, PAIP2, PAK1, PAN3, PAPSS1, PAQR7, PARP12, PARP16, PARPBP, PBK, PBRM1, PCBP2, PCID2, PCM1, PCMT1, PCNT, PCNX3, PCYT1A, PDCD11, PDCD5, PDCD6IP, PDE3B, PDIK1L, PELO, PFAS, PFDN1, PFDN5, PFDN6, PFKP, PFN2, PGAM1, PHF20L1, PHF8, PHGDH, PIAS2, PIGU, PIP4P1, PIP5K1A, PJA2, PKMYT1, PLEC, PLEKHA2, PLEKHB2, PLEKHG4, PLK1, PLRG1, PM20D2, PMF1, PML, PNMA2, PNP, POGLUT2, POLA1, POLD1, POLE2, POLH, POLI, POLK, POLR1A, POLR1B, POLR1E, POLR2A, POMP, POMT1, PPAT, PPFIA1, PPIA, PPID, PPM1G, PPP1CA, PPP1CB, PPP1CC, PPP1R18, PPP1R7, PPP2R1B, PPP2R5D, PPP4R1, PPP6C, PPP6R1, PRAME, PRDX1, PRKAB1, PRKACA, PRKCH, PRKCQ, PRKCZ, PRKDC, PRMT1, PROK2, PRPF8, PRPH, PRPS2, PRR12, PRR14L, PSAT1, PSMA1, PSMA3, PSMA4, PSMA6, PSMA7, PSMB1, PSMB10, PSMB4, PSMB6, PSMB8, PSMB9, PSMC2, PSMC4, PSMC5, PSMC6, PSMD1, PSMD14, PSMD2, PSMD4, PSMD6, PSMD7, PSMD8, PSMD9, PSME1, PSME3, PTBP1, PTDSS1, PTER, PTGES3, PTP4A1, PTPN22, PTPN23, PTPN6, PTPRC, PTTG1, PTTG1IP, PUF60, PUM2, QTRT2, RAB1A, RAB35, RAB5C, RAB7A, RABGEF1, RAD18, RAD23B, RAE1, RALY, RAN, RANBP1, RANBP10, RANBP2, RANBP9, RANGRF, RAP1GDS1, RASA3, RBBP4, RBBP7, RBCK1, RBM23, RBM39, RBM4, RBMX, RBX1, RCC2, RESF1, RFC1, RFC2, RFC3, RFC4, RFWD3, RGS9, RHOA, RHOG, RHOH, RHOT1, RHOT2, RICTOR, RIF1, RIMOC1, RIOK3, RLIM, RNASE11, RNASEH2A, RNF115, RNF123, RNF167, RNF169, RNF216, RNF220, RNF31, RNF38, RNF4, RNGTT, RNH1, RP1, RPA1, RPA2, RPF1, RPL10A, RPL14, RPL15, RPL17, RPL23, RPL23A, RPL3, RPL35A, RPL4, RPL5, RPL6, RPL7, RPL7A, RPL9, RPLP0, RPLP2, RPRD2, RPS15A, RPS16, RPS18, RPS27, RPS27A, RPS3, RPS3A, RPS4X, RPS4Y1, RPS6, RPS6KA1, RPS8, RPSA, RRM1, RRM2, RTCB, RTN3, RTRAF, RUMY4, RUNDC1, RUNX1, RUNX2, RUVBL2, SACK1C, SAE1, SAMM50, SAP18, SBF1, SCAMP1, SCAPER, SCCPDH, SCLY, SCP2, SDHA, SEC11A, SEC22B, SEC62, SELENOS, SELL, SENP3, SEPTIN1, SERBP1, SET, SF3B1, SF3B2, SF3B5, SF3B6, SHMT1, SHMT2, SHPK, SIN3B, SINHCAF, SIRT6, SIT1, SIVA1, SIX6, SKP1, SKP2, SLA2, SLC15A4, SLC1A5, SLC25A11, SLC25A12, SLC25A5, SLC29A1, SLC35D1, SLC38A12, SLC3A2, SLC43A3, SLC44A1, SLC7A1, SLFN5, SMAD2, SMAD4, SMAD5, SMARCAD1, SMARCB1, SMARCC1, SMARCD1, SMARCE1, SMC4, SMC5, SMCHD1, SMG7, SNAPC3, SND1, SNF8, SNRNP200, SNRNP70, SNRPB, SNRPF, SNU13, SNUPN, SNX17, SNX3, SP140L, SPACA9, SPART, SPC24, SPC25, SPCS1, SPCS3, SPG11, SPG21, SPINK13, SPRED2, SPTBN1, SPTLC1, SQSTM1, SREBF1, SREBF2, SRPRB, SRRT, SRSF12, SRSF6, SSBP1, SSNA1, SSR2, SSR4, SSRP1, STAM, STAT1, STAT3, STAT5A, STAU2, STIL, STIP1, STK17B, STK24, STK38, STMN1, STOX1, STT3B, STX5, STXBP2, SUMO2, SUMO4, SUPT16H, SUPT4H1, SUPT6H, SUV39H1, SYNE2, SYNGR1, TADA1, TADA2B, TAF5L, TAF9, TAF9B, TANK, TAOK1, TAPBP, TBC1D15, TBC1D31, TBK1, TCEA1, TCEAL4, TCF7, TECR, TEDC1, TELO2, TESPA1, TFDP1, THAP11, THEMIS, THOC2, THOC3, THOC7, TIFA, TIMCC, TIMM10, TIMM23, TIPRL, TMCO1, TMEM106B, TMEM131L, TMEM209, TMEM230, TMEM50A, TMEM59, TMEM9B, TMPO, TMSB4X, TMUB1, TMX1, TNFAIP1, TNFAIP3, TOM1, TOM1L2, TOP2A, TOPORS, TP53RK, TPI1, TPP2, TPT1, TRAF2, TRAF4, TRAFD1, TRAPPC12, TRAPPC13, TRAPPC4, TRIM11, TRIM14, TRIM21, TRIM23, TRIM26, TRIM27, TRIM28, TRIM38, TRIM4, TRIM41, TRIM5, TRIM56, TRMT1, TRMT112, TRNAU1AP, TRPC4AP, TSC2, TSEN54, TSNAX, TTC1, TTC14, TTK, TTLL12, TTN, TTYH3, TUBA1A, TUBA1B, TUBA1C, TUBA4A, TUBB2A, TUBB3, TUBB8, TXNDC17, TXNL4A, TXNL4B, TYW1, U2AF1, UBA1, UBA3, UBA6, UBA7, UBAP2L, UBASH3A, UBASH3B, UBE2C, UBE2D3, UBE2G1, UBE2K, UBE2L3, UBE2M, UBE2N, UBE2O, UBE2T, UBE2V2, UBE3A, UBE4A, UBR1, UBR5, UBR7, UBTF, UBXN1, UBXN6, UBXN7, UCHL5, UCKL1, UFD1, UHMK1, UNC45A, UNG, UPF1, URB2, USP11, USP13, USP14, USP22, USP24, USP36, USP5, USP7, UTP18, UXT, VAMP1, VAMP5, VANGL1, VAV1, VCPIP1, VDAC1, VDAC2, VDAC3, VPS13C, VPS16, VPS45, WAS, WDHD1, WDR1, WDR33, WDR48, WDR6, WDR74, WDR77, WDR82, WDR83, WIPI2, WIZ, WRNIP1, WTAP, WWOX, XBP1, XIAP, XPC, XPNPEP1, XPO1, XPO7, XRCC5, XRCC6, XRN1, XRN2, YBX1, YDJC, YTHDF2, YWHAB, YWHAE, YWHAH, YWHAQ, YY1, ZAP70, ZC3H11A, ZC3H12A, ZC3H14, ZC3H7A, ZC3HAV1, ZC3HC1, ZDHHC13, ZFAND2A, ZFAND5, ZFHX4, ZFP1, ZFYVE28, ZKSCAN1, ZMYM3, ZNF112, ZNF143, ZNF146, ZNF20, ZNF208, ZNF277, ZNF280C, ZNF3, ZNF431, ZNF460, ZNF518B, ZNF574, ZNF584, ZNF598, ZNF615, ZNF717, ZNF761, ZNG1B, ZNHIT2, ZNHIT6, ZPR1, ZUP1, ZWINT, ZZEF1
